Paper: PMC10225639
Gene lists read by software from the paper's tables and supplementary files (Rummagene). Names were converted to human gene symbols, whatever the organism studied; row order is not kept.

Column: Table_4.XLSX-Synaptogenesis-Pathways-2000-2022_QIAGEN_All_rights_reserved
Caption: Click here for additional data file
Genes (121): CDH10 CPLX2 RAB5A STX1B NAP1L1 ADCY2 STXBP1 GUCY1B1 NSF AP2B1 NAPA RALA AP2M1 CLASP2 WASF1 PRKCE RAP1B PAK1 SYT3 CTNND1 CACNB2 KRAS AP2A1 CACNB3 NAPB GRIA3 EPHB2 MAPK1 RAP1A SYT2 MTOR PRKACB CNTNAP1 SYN2 RHOA MRAS CDH11 PRKACA RASGRF1 ACTR2 GRM5 CAMK2G BRAF ARPC3 RAC1 NLGN3 STX1A ADCY1 NLGN1 CDH2 GRIN2A AP2A2 PAFAH1B1 GRM7 CACNA2D1 LRP1 ARPC1A EPHA4 GRIN2B PRKAR2B ITPR1 AP2S1 RAB3A GRIA4 SYT1 PRKAR1A PRKAR1B SNCA GRM2 FYN RAP2B GRM1 ITSN1 SRC CAMK2B SNCB CACNB4 UNC13A FARP1 DLG4 EPHA7 NTRK2 CDK5 CACNA1B PRKAR2A NLGN2 CAMK2D LRRTM2 TLN1 SNAP25 DNAJC5 ARPC5 ARPC2 NRXN1 HSPA8 MAP1B CAMK2A SYNGAP1 MAPT GRIA1 PRKAG2 GSK3B GRM3 CTNNB1 SYN3 YKT6 ARPC4 GRIA2 SYN1 AFDN VAMP2 CFL1 RAB5C ITSN2 ACTR3 GRIN1 CDH13 ADCY9 ARHGEF7 ARPC5L KALRN

Column: Table_4.XLSX-RAC_signaling-2000-2022_QIAGEN_All_rights_reserved
Caption: Click here for additional data file
Genes (36): ARPC2 MAP2K1 CFL2 KRAS RALA CYFIP1 RAP2B PIP4K2A ABI2 BAIAP2 PI4KA RHOA RAC1 PTK2B ARPC1A PIP5K1C ARPC4 PIP4K2C ARPC3 NCKAP1 PIP4K2B MAP2K4 ACTR3 RAP1A ACTR2 ANK1 ARPC5 MAPK1 MRAS PAK1 ARPC5L CFL1 IQGAP2 WASF1 PAK5 RAP1B

Column: Table_4.XLSX-Oxidative-Phosphorylation-2000-2022_QIAGEN_All_rights_reserved
Caption: Click here for additional data file
Genes (42): NDUFA8 ATP5PD ATP5PO NDUFB8 ATP5PB NDUFA7 COX5A COXFA4 UQCRQ ATP5F1B COX6B1 NDUFV2 NDUFA2 CYCS NDUFS7 ATP5MG ATP5F1C NDUFS1 NDUFA5 COX5B NDUFS2 SDHB NDUFV1 COX4I1 NDUFB7 NDUFA9 NDUFA10 NDUFB9 NDUFB10 SDHA NDUFS4 UQCRFS1 NDUFS8 NDUFA13 NDUFS3 ATP5F1A NDUFB4 CYC1 UQCRC1 UQCRC2 NDUFB5 NDUFA6

Column: Table_4.XLSX-GranzymeA_Signaling-2000-2022_QIAGEN_All_rights_reserved
Caption: Click here for additional data file
Genes (26): NDUFB10 NDUFA2 NDUFB5 NDUFB4 NDUFA6 NME1 NDUFA13 NDUFS3 NDUFA8 NDUFS7 NDUFB7 NDUFA5 LMNB1 LMNB2 NDUFS1 NDUFB9 NDUFS8 NDUFA10 NDUFA9 NDUFV2 NDUFA7 NDUFB8 COXFA4 NDUFV1 NDUFS4 NDUFS2

Column: Table_4.XLSX-Sirtuin-2000-2022_QIAGEN_All_rights_reserved
Caption: Click here for additional data file
Genes (64): TOMM70 TUBA4A CPT1C NDUFA9 ATP5F1B NDUFB9 NDUFA10 TOMM40 CYC1 NDUFA13 PGAM1 GSK3B NDUFA6 LDHB ATP5F1A TOMM34 VDAC2 SLC25A4 NDUFB10 NDUFS7 MAPK1 ATP5F1C SDHB NDUFB7 UQCRC2 NDUFA2 SLC25A5 NDUFA7 SDHA SLC2A1 GLUD1 PGK1 PDHA1 ACLY NDUFV1 MTOR MAP1LC3A GOT2 UQCRFS1 SOD1 NDUFS3 NDUFS8 NDUFS2 NDUFB4 VDAC1 NDUFA8 PRKAA1 GLS NDUFB8 PFKM NDUFB5 NDUFS4 COXFA4 SOD2 VDAC3 TUBA1A NDUFS1 NDUFV2 NDUFA5 ATP5PB TOMM22 SIRT2 IDH2 GABARAPL2

Column: Table_4.XLSX-RhoGDI-2000-2022_QIAGEN_All_rights_reserved
Caption: Click here for additional data file
Genes (62): ARPC4 MYL12A GNB5 CDH2 RDX GRIP1 GNAI2 ARHGAP12 CDH11 ARPC2 ACTR3 GNB1 GNAI1 PIP4K2C MYH14 ARHGEF17 MYH10 CFL2 GNB2 ARPC5L RHOA ARHGAP35 GNA11 ARHGEF9 GNAS SRC PIP4K2A ACTA1 ARPC3 PAK1 RHOB ARHGEF2 ACTG1 GNAL PIP4K2B GNB4 CDH10 ARHGDIA MYO18A GNAZ CDH13 PIP5K1C MYL6 PI4KA GNAO1 GNAI3 CFL1 PAK5 RHOT1 DGKZ ARPC5 EZR ARPC1A GNAQ RHOG MRAS RAC1 ACTR2 ARHGEF7 ROCK2 ARHGAP1 WASF1

Column: Table_4.XLSX-Neutrophil_pathways-2000-2022_QIAGEN_All_rights_reserved
Caption: Click here for additional data file
Genes (62): NDUFA7 NDUFA9 TOMM22 SDHB PRKCB NDUFS4 ATP5F1B NDUFS2 NDUFB10 PRKCG MAP2K1 NDUFA6 NDUFA13 NDUFA8 TOMM40 MAPK1 NDUFS3 PDIA3 NDUFS1 MAP2K4 NDUFA5 VDAC3 TOMM70 SRC UQCRC2 UQCRFS1 NDUFB9 PPP3CB ITPR1 PRKCE NDUFB5 H4C9 SDHA PRDX6 NDUFB8 CYC1 NDUFV1 PPP3R1 ATP5F1C C1QC NDUFS8 MTOR NDUFB4 COXFA4 NDUFS7 NDUFB7 RAC1 SLC25A5 PLCH2 NDUFV2 ATP5F1A TOMM34 PLCB1 ATP5PB VDAC1 NDUFA10 VDAC2 FYN NDUFA2 SLC2A1 SLC25A4 PPP3CA

Column: Table_3.XLSX-PTEN-UpstreamRegulators-2000-2022_QIAGEN_All_rights_reserved
Caption: Click here for additional data file
Genes (698): MAPK8IP1 SNCA SNTA1 DEK RCOR2 MLIP NFYB EGR2 NAMPT HNRNPA2B1 STX3 HEMK2 TCF7L2 CIP2A A2M PLG MKNK1 SETD2 HIF1A CALCA PGK1 PCYT1A ANLN RB1 SNRPE PDE11A SOST SMTNL1 MYC THBS2 PIAS1 PPARA NEUROD1 LIMS1 NRAS MECP2 GBX2 MYO6 DAG1 GPX1 CTNNB1 TUBB1 MAP4K4 HYAL1 AIFM1 DTNBP1 KDM8 MARCKSL1 NEDD9 NQO1 CD24 GCG TP53 WNT5A PDE5A BCAR3 ADM2 ONECUT1 PELP1 CHEK2 APLP2 CAB39L FRK LDHB SAFB2 NGFR GABBR2 FYN GRIN3A TSHZ3 EN2 CDK5RAP3 ARHGAP4 SURF1 SP1 SOD1 MXD1 PSEN2 TRPM8 RAD21L1 SOX10 GDNF NGF IPMK IRF8 EDN1 ALDH2 CHMP2B CAPN2 IRS1 IREB2 TLX3 NSD3 MZF1 FOXP4 LIPE PUM3 YY1 CD40 GATA1 LMX1A PRKAA1 AKT3 KRAS SHANK3 AGRN FN1 PAX5 APPL1 HSF1 VGLL4 PKM INSL5 ERBB2 PREX1 RHO NFE2L2 FGF21 LRRK2 IL5 PTP4A2 GRM5 NFE2L1 MMP12 SIX2 DNMT3A ATP2A2 STK11 SLC6A2 JUN UQCC3 HMG20A SCN1A GABRA1 MYOD1 MAP3K12 HMOX1 SNAI1 ENO1 PDYN KIF3B MEF2C DYSF TSC2 NR6A1 RICTOR NPTX1 SIX1 YARS2 HNF4A ELAVL3 TDP2 PPP1R13L CDKN2B DSCAML1 SLITRK5 CREB1 GNA12 FMR1 PRKN ATG5 TCF20 UFC1 SETDB1 AHR LHX5 APLN DDX5 EBF1 SV2A MSX2 GRM1 DMD JUP PSME3 BHLHE40 KDM4B BLOC1S6 HSF2 SREBF1 CTTNBP2 ETV5 LIPA HOXA13 APAF1 SLC18A2 CD38 SAMM50 UBA1 GH1 MED1 ARNT RPS4Y1 CLASP2 ZNF536 SFMBT1 WBP11 DTNA KAT2A LIMS2 PACS1 APOE CD300LF ASXL1 FEV TGFB1 HES3 TWIST2 MLXIPL SCAP ING1 BAG1 ELAVL1 MNT HOXC6 DGCR8 HSPBP1 GFAP CA9 NEK2 STAG3 GRM2 ADRB1 BAIAP2 TFAM RAC2 CCAR2 SLC16A2 ASCL1 CX3CR1 REST RET ITGA3 TP73 NTRK1 FOXR1 MRTFB SENP2 KAT5 SLC16A1 PLN MYOC PRNP SLC27A2 RGS20 OVOL2 NRCAM ADAM10 TOP1 NPPC PTH TFE3 IL7R ESRP1 APP ADCY5 MYCN CST5 DLGAP3 HDAC4 SIRT6 PRKAG3 E2F1 FXN MTM1 DOHH CLDN1 ZNF746 NUBPL MME BCAR1 EPHB2 CYP1A1 MASTL CNTF PPARG SMYD1 PDCL SMARCB1 EPO DSP MMP14 ICMT S100A1 DENR SALL4 MIEF2 CKAP2L ARHGEF25 CSDE1 TOP1MT FAS H1-6 UBQLN1 CPT1B ATP1A2 IL10RA NCAM1 PML NR3C1 BEX2 SLC2A4 DPYSL2 PNPLA2 VEGFA MAP2K7 HOMER2 HEPH EBF2 BLOC1S5 LRP1 BARX2 FLT1 MYL2 GRIN1 MYZAP NOX4 NRF1 MRTFA SBDS RANBP9 GATA6 EHHADH HSPA5 KLF3 YWHAZ NGEF EEF2K FABP1 IRF4 ZDHHC8 EIF2B5 DPP10 NSUN6 NTF4 SIRT5 CDKN1B SIGLEC8 OSM RASSF1 NLGN2 FHIT ZNF76 IL15 CHRM1 POU4F1 PDK4 BRD2 OMA1 CRK FKBP1B TOP2B NRP2 CRTC3 DLGAP1 AKAP11 PRR11 CAMK2A SHBG AQP1 CDH2 DOT1L CD44 UFL1 EHD1 LAMTOR1 HOXA9 CTNNBIP1 KCNQ2 IGF1R ARID1A YAP1 NCKAP1L RBM20 THAP11 GCK UHRF2 MYO1B CREBBP DLG3 EGFR RRP1B AKAP5 KCNIP1 OGA ALCAM GLDN SLC6A3 IL2 COL6A1 TGFBR2 NLGN3 PRMT8 KLF6 PALMD GALNT6 FAAH PIP5K1A DIDO1 CDH1 FZD4 ESR2 GLI1 SYVN1 AK1 MAPT GRM3 BACH1 IFNG HAX1 TEAD1 PTBP3 CDON VCP AXIN1 FOXA2 PGR EIF2AK3 LDLR FANCC KLF15 RORC ELAVL4 PLCB1 RAB1B LMO4 F2 PPARGC1A CENPN FZD8 PPARD GRIA1 PDX1 CPEB3 OTX2 SFTPC CLPP PTP4A3 SKIC2 FICD CTNND1 HNF1A CCND1 SPTBN2 ATF4 NRXN1 MAP2 RAB3B SENP1 PLD2 EPAS1 ANGPT2 TAS1R3 BCKDK CYGB SLC30A3 PRKAA2 GSR PKD1 QKI CYP46A1 NTRK2 GNG13 IL3 WNT3A UCP1 IL22 CCKBR INSR CLPB ADD2 PLA2R1 CTBP1 MED13 CSF3 LGI1 SRSF6 PPP3CA ZBTB7B PSEN1 DGKE AGT SEPTIN5 CNBP DRAP1 RCAN1 ACLY PTPN23 ERBB3 GALNS DCX NCOA3 TSC1 CLUH KCNAB2 ADORA2A VDR RELN NRG1 PITX2 PTK2 WWTR1 ALKBH5 KCND3 ZNF217 PTCD1 SATB1 TLE3 CD28 AKT1 CALR CDCA7L GAST PIK3CB XBP1 SGPP2 NOCT SFN FBXO32 ATIC SLC2A3 RLIM ATXN2 SLC12A6 ZC3H13 C9orf72 CACNB4 FLCN HRAS NEUROD2 TAFAZZIN ESRRA DDX3X MYCL NFASC ERG CDH3 PTN ASXL2 UCHL1 NOTCH1 TAF7L RCE1 VPS26A SDCBP ROR1 STOX1 IGF1 SRC RTN4 KDM5A ACO1 PIWIL1 APLNR TFEB SPARC ITGA9 RPS15 SYNPO BBC3 PNKD APOA1 POLR3G ESR1 ZFP36L2 ROR2 EIF2AK4 OGT DVL3 ST6GALNAC1 GNG7 DSCAM CAV1 EP300 PHF21A PAX3 OPRM1 THBS4 FUS UBA6 STRA8 IL4R RAB7A SIRT1 CTSD MTOR PTPN11 FOS WDFY2 ZC3H10 DLX1 IKBKE MID1 ZBED1 ATG7 ADCYAP1 MAP2K1 KIF1B DNMT3B ATP5IF1 NSRP1 PGRMC2 MCU SEMA5A HNRNPH1 SAG EGF IFRD1 ERBB4 IL9 TRMT13 EIF6 POLG SUB1 LASP1 FOXO1 FASN NPC1 TRAF7 YWHAG MAT1A ESRRG TGIF2 SGK1 ACHE TUT1 NTRK3 BPIFB1 ADIPOR1 UBA5 SYNCRIP MED30 PTP4A1 FBXO2 PLCG1 ATP2A1 GADD45GIP1 H2AX PRKCG PAK4 CKAP5 FBXW7 VEGFB CASQ2 SMC1B PTF1A APOC3 GNA15 TRIB1 GRIN2B ATN1 HSP90B1 BDNF MFN1 ELP1 VHL NEURL1 HTT LONP1 BMP7 MMP11 PTEN IL4 RHOJ AR PTHLH HK2 TRAP1 VANGL2 MAP3K1 ADRB2 CHD8 UBQLN2 FLVCR1 IGSF11 PPARGC1B RYR1 TRPM2 HSPA9 LIN28B MOS ZDHHC2 RPS6KA1 MYCBP2 SPG7 LARP1 MMP9 LMNB1 FITM2 LCK CHRNA9 NR4A1 ARG1 GRIA2 POU3F1 FMN2 NFU1 SQSTM1

Column: Table_3.XLSX-FMR1-UpstreamRegulators-2000-2022_QIAGEN_All_rights_reserved
Caption: Click here for additional data file
Genes (698): DGCR8 DRAP1 SLC2A3 ENO1 NCKAP1L MSX2 GSR GRIN1 SHBG ESR1 ZDHHC2 SOD1 CLPB POLR3G PLCB1 NR1I3 RPS6KA1 SURF1 PDCL PPP3CA NOCT FASN NFYB BARX2 PRDM1 RRP1B MACROH2A1 TCF7L2 MAP3K12 TOP1MT LIN28B GADD45GIP1 TUBB1 SLC16A2 HSF1 KRAS AKT1 PRKAA2 APPL1 UFC1 HAX1 PNKD KCND3 GRM1 ATP1A2 DIDO1 ANGPT2 EHHADH GH1 LARP1 CD300LF PIP5K1A IL15 NFU1 HSPA9 ADORA2A ZFP36L2 NRXN1 SMYD1 GABBR2 CLUH H2AX A2M H1-6 KCNQ2 CLDN1 PTCD1 HOXA9 RLIM ITGA9 TRAP1 CD28 IFRD1 E2F1 ERG KCNAB2 CYP1A1 DDX3X SLC27A2 RASSF1 RHOJ NTF4 ADM2 NFASC SRSF6 FRK MYRF ELAVL4 PPARGC1A VHL PLD2 NEDD9 OPRM1 PIWIL1 HIF1A NEUROD2 DDX5 FITM2 ADIPOR1 FBXO2 SETDB1 CTNNBIP1 MAPK3 UBA5 SPP1 IFNG YY1 ROR2 FKBP1B LGI1 NRF1 UHRF2 FLT1 FMN2 ADD2 IKBKE ANLN LMX1A POU3F1 TNFSF12 BMP7 IL4 PIK3CB CACNB4 CRTC2 PML RAB1B PIK3R1 JUP SLC18A2 KLF6 GAST TLE3 DOHH CRH HDAC4 RBM20 MXD1 PRKN CD24 ADAM10 PTP4A3 HEPH CX3CR1 VPS26A DTNBP1 STK11 ICMT SMC1B MOS TP53 FBXO32 ROR1 FABP1 SAFB2 CSDE1 APLN IL5 YWHAG CDON MYOD1 CEBPA VANGL2 AR NSD3 PKM FICD CTTNBP2 CAPN2 EDN1 NOX4 OGT RTN4 GRIA1 DPP10 IRF4 MNT CCKBR ARG1 MYCN GCK PGK1 PLCG1 RGS2 LRRK2 MRTFA GRM2 FAAH PRMT8 ELAVL3 TXNRD1 NEURL1 KDM5A TSHZ3 PTF1A ZBTB7B SLC6A3 TFAM MLIP DLG3 GALNS DEK LIMS1 PRKAA1 RCE1 IL7R CASQ2 PDE5A MAP2 CDKN1A CDCA7L ARID1A PTPN23 MASTL SNAI1 UBQLN1 ADRB1 GDF2 HNRNPH1 FN1 FEV SMTNL1 PTP4A1 ST6GALNAC1 ELP1 EPAS1 RAB3B ATP2A1 MID1 IL4R FAS EBF2 CTNND1 TEAD1 SFMBT1 SNRPE MITF MMP11 AXIN1 SYNPO SGPP2 RYR1 ING1 MAP2K1 ATN1 TSC2 PSME3 MAT1A VEGFB CD38 ADCYAP1 VCP ZBED1 RICTOR BACH1 KIF1B ESRRG GABRA1 EIF2AK4 SETD2 TGFB1 ZC3H10 OMA1 IPMK OVOL2 THBS2 PIAS1 TRPM2 ATF4 CDKN2B BCAR3 CHMP2B EN2 MECP2 ONECUT1 YARS2 CNBP GNG13 ERBB2 HSF2 MARCKSL1 STAT3 GFAP LAMTOR1 ZC3H13 FZD4 CAB39L DVL3 BAIAP2 HRAS SOX10 DSCAM YWHAZ NTRK2 WNT3A FLVCR1 STRA8 CD44 PAX3 KLF3 NPPC HNF4A IGF1R DPYSL2 ZNF536 COL6A1 HNRNPA2B1 RAC1 EGR2 SLITRK5 CALCA CALR MTOR NUBPL SRC DNMT3A SIRT1 ALCAM LMO4 TLR4 PPP1R13L CSF3 IL3 CAV1 SUB1 PAK4 MYL2 IL2 SIRT6 FUS PPARA KAT2B UFL1 SIGLEC8 CKAP5 NGEF FOS SLC16A1 UCP1 ACHE ZNF746 POLG DLGAP1 PRKCG CPEB3 BCAR1 EGR1 DENR STOX1 RCOR2 TFEB TRAF7 CDH2 MED30 NR6A1 ATXN2 GRIA2 NSRP1 HBEGF SCN1A ASCL1 CPT1B CIP2A SOX11 ITPR2 MEF2C HSPA5 NR3C1 TRIB1 KDM4B ESR2 NLGN3 FGFR4 WBP11 MMP14 SBDS PLA2R1 LMNB1 ATP2A2 HOXC6 KLF15 KCNIP1 SNTA1 NR4A1 SIX1 FGF8 BRD2 INSL5 ADCY5 ARNT TUT1 LIPE ZNF217 CDKN1B TFAP2C SIRT5 DGKE SREBF1 LDHB ESRP1 EBF1 HOMER2 NPC1 ZDHHC8 OGA FOXP4 MYCL SFTPC NEUROD1 GNG7 GCG CLPP PRKCE HES3 APAF1 CYP46A1 TCF20 SYNCRIP LRP1 INSR RGS20 APOE ISL1 FANCC BLOC1S5 PNPLA2 MME MZF1 PRR11 SPTBN2 EGFR REST IL9 RPS15 GRIN2B SKIC2 PHF21A PTH NGFR EPHB2 CDH1 MIEF2 BHLHE40 NQO1 EIF3E APP STX3 SENP2 CSF1 TP73 CENPN PLG TRMT13 GRM3 APLP2 KAT5 CNTF WDFY2 MYO6 NCOA4 PPARG DLX1 RAC2 SP1 BLOC1S6 SYVN1 SV2A ETV5 ERBB4 NCAM1 CHEK2 ATP5IF1 TGIF2 EIF2B5 ACO1 CCND1 MYZAP BDNF ARHGEF25 AKT3 ESRRA ASXL1 NFE2L1 AGRN NRIP1 MMP12 SDCBP PACS1 HMOX1 NRCAM ATIC LIPA ZNF76 NTRK1 FLCN PCYT1A SAMM50 ADRB2 PPARGC1B PRNP PTHLH IGSF11 SLC12A6 PRKAG3 APLNR NR4A3 SEPTIN5 HSP90B1 KDM8 PSEN1 PTBP3 TRPM8 CST5 DOT1L CA9 MFN1 GALNT6 CDH3 HNF1A CD40 PLN MKNK1 AIFM1 LONP1 MTM1 PITX2 APOA1 PTN SGK1 BPIFB1 PDYN HK2 APOC3 HTT NFKBIA RANBP9 UQCC3 SHANK3 EIF2AK3 SLC6A2 SIX2 MTA1 MAP2K7 RAD21L1 MYOC FGF21 FOXR1 EGF GNA12 KIF3B BEX2 NAMPT HOXA13 EP300 MCU MLXIPL GRIN3A ITGA3 EHD1 SLC30A3 CCAR2 LHX5 PDK4 ACLY RHO STAG3 FHIT SOST TOP1 MAP4K4 GBX2 GRM5 FXN DNMT3B DCX TAS1R3 HSPBP1 XBP1 F2 PSEN2 PALMD CREB1 GLDN PTGS2 GPX1 RCAN1 C9orf72 SFN FBXW7 CHRM1 SNCA KAT2A PTEN SLC2A4 EIF6 NRG1 NLGN2 ATG7 ATG5 MAPK8IP1 BCKDK MYCBP2 SAG SEMA5A CTSD GATA6 CLASP2 NTRK3 CRK PDX1 NEK2 RB1 FMR1 THBS4 TDP2 RPS4Y1 RAF1 PAX5 RELN EEF2K QKI NPTX1 DMD FZD8 NOTCH1 DTNA THAP11 CHRNA9 MYC UBQLN2 YAP1 MYO1B UBA1 CHD8 IREB2 PTP4A2 DAG1 NGF DSCAML1 AKAP5 UBA6 CYGB VEGFA VGLL4 ALKBH5 S100A1 DLGAP3 MMP9 SALL4 PDE11A PUM3 RET PKD1 UCHL1 LIMS2 RORC POU4F1 CRTC3 MED13 CTNNB1 TSC1 LASP1 PLIN5 TWIST2 PGRMC2 IGF1 RAB7A CAMK2A DYSF NRP2 ASXL2 GDNF PREX1 CKAP2L AK1 AKAP11 NFATC2 GNA15 OSM CBFA2T3 TAFAZZIN ARHGAP4 EPO NFE2L2 TFE3 BBC3 FOXO1 MAPT AGT BAG1 CXCL8 PGR TOP2B CDK5RAP3 AQP1 TLX3 SPG7 DSP

Column: Table_3.XLSX-CNTNAP-UpstreamRegulators-2000-2022_QIAGEN_All_rights_reserved
Caption: Click here for additional data file
Genes (693): PAK4 CGA PDPK1 HOXC6 HOXA9 EDN1 ARID1A REST AGT ACHE PTH OPRM1 SAMM50 PTP4A2 LIMS2 MAP2K7 MAP2 MSX2 ROR2 MME KIF3B DOT1L AKAP5 RTN4 GRIN3A FASN EHD1 RB1 CCKBR LIPE PIP5K1A RPS6KA1 ATF4 ATP2A1 SREBF1 NPPC RAC2 FBXO2 SEPTIN5 TDP2 TLX3 GLDN CD28 GSR PLD2 ATG5 COL6A1 ONECUT1 UFL1 WNT3A NFATC2 SUB1 EBF2 PACS1 GNA15 KDM8 LIMS1 RAD21L1 SRC FICD CYP1A1 ASCL1 NRF1 PSEN1 EHHADH MAP3K12 ICMT FUS PHF21A FKBP1B PRMT8 CHRNA9 C9orf72 TRIM24 ITGA9 MAPK8IP1 FRK DNMT3B DLX1 LDHB CAPN2 PPARA PTP4A1 ERBB4 LARP1 NRG1 MTM1 PSEN2 NLGN3 GRIA1 ST6GALNAC1 KIF1B ARNT KDM5A IKBKG CLPP WBP11 MYOC LONP1 MYO1B NRAS HK2 HSPBP1 APOC3 AR EPO SURF1 SGPP2 ROR1 SLC16A2 ITGA3 APOE VHL HNF4A GNG13 ELAVL3 HNRNPA2B1 VPS26A GCK EGR2 CX3CR1 SNAI1 SLC2A4 MYC MASTL YY1 FANCC PTBP3 HFE RELN CLDN7 BLOC1S6 ATIC FLT1 MMP14 PNPLA2 TOP2B ADCYAP1 NR4A3 BAG1 APC FAAH CDCA7L APLN DLG3 LMO4 CPEB3 CA9 KAT5 RAB3B NCKAP1L CDH1 ATP2A2 UCHL1 RRP1B CCND1 SAFB2 PGR ANLN CTNND1 GRM1 BAIAP2 ANXA7 NRXN1 UBA5 HYAL1 LIPA AKAP11 IFRD1 ERN1 AXIN1 MOS CENPN SDCBP MXD1 LRP1 KDM4B AIFM1 IGF1R NR6A1 ZC3H13 GH1 ERBB2 DDX3X CHMP2B CLUH PDYN PTCD1 IPMK GNA12 ZNF217 PTPN23 SEMA5A HSPA5 IL5 LMX1A MLXIPL SOX4 NTRK3 CNBP THBS2 ERG UBQLN1 PKM FFAR3 YWHAG NGFR APLNR PTF1A OSM DGKE FMN2 BLOC1S5 FITM2 FBXO32 AQP1 MTOR STAG3 GATA6 LRP6 QKI MFN1 OMA1 MYL2 NEK2 TCF20 SLC16A1 SLC6A2 SHBG TP73 SFN CDON SIGLEC8 PRKAG3 GADD45GIP1 NFASC YWHAZ DPP10 CSF1 NOCT UBA1 SBDS UBQLN2 CYP46A1 IL9 IKZF1 SALL4 SKIC2 PRKN IL2 MZF1 TSC2 FXN FABP1 DCX UCP1 TGFBR1 ADAM10 MLIP DVL3 GPX1 POLG ESRRG NPC1 SLC30A3 KLF6 PALMD NPTX1 HDAC4 HAX1 MAP2K1 VGLL4 TRAP1 CCAR2 CST5 EIF2AK3 EPAS1 EN2 CDH3 FZD4 PPP3R1 NTF4 GALNS FBXW7 IKBKE ARHGEF25 POU3F1 ZC3H10 TCF7L2 DLGAP1 ETV5 SETDB1 TAS1R3 MARCKSL1 PLG CTNNBIP1 SMARCB1 A2M SYNPO LAMTOR1 ESRP1 GRIN2B PUM3 PTP4A3 CTNNB1 TLE3 VEGFB HSF1 IL4R CSDE1 BRD2 GRM3 ACO1 RHO RGS20 NCAM1 NEUROD1 FGF21 IGSF11 APPL1 LASP1 PREX1 APLP2 PLCG1 SLC12A6 CDK5RAP3 SMC1B ADD2 CDKN1B SCN1A GABRA1 GDF2 DYSF ARHGAP4 YARS2 CKAP2L GRIN1 CTTNBP2 EGFR SOX10 CAMK2A HEPH PPP3CA GRM5 DSCAM RBM20 H2AX STAT3 RASSF1 FOXR1 NRCAM MKNK1 CLASP2 EBF1 NRP2 TP53 PDCL ZNF76 JUP PDX1 ATP1A2 NGEF BACH1 DRAP1 POU4F1 MYO6 CNTF EIF6 FHIT MEF2C HOXA13 EIF2AK4 ELAVL4 NFYB TWIST2 PRL DAG1 PIAS1 NSD3 ANGPT2 NFE2L2 TUT1 SLC27A2 NEUROD2 TFEB TGIF2 MYZAP GALNT6 PAX3 ESR1 ZNF536 LRRK2 ZFP36L2 PSME3 SLITRK5 KCNQ2 CD40 PKD1 ACLY NTRK2 RANBP9 CREB1 PGRMC2 ALCAM CRK KLF3 RCAN1 DEK BARX2 SAG FOXP4 NAMPT LHX5 UQCC3 MID1 THAP11 PCYT1A BDNF OVOL2 SPG7 KCNIP1 NFE2L1 FAS CLPB CDKN2B AK1 DSP SP1 DENR PTN CKAP5 DGCR8 TEAD1 E2F1 CD300LF DOHH DPYSL2 RCOR2 INHBA CACNB4 PML PLCB1 ADRB2 TOP1 EEF2K RICTOR PRNP IKBKB LIN28B HIF1A CD44 MRTFA ELP1 AKT1 CHEK2 TSHZ3 APOA1 ADRB1 MIEF2 PDE5A PRKAA1 GNG7 SNCA IREB2 CUL4B PRKCG SMYD1 TRAF7 INSL5 NGF H1-6 BCKDK TOP1MT POU5F1 NR3C1 PITX2 RET CTSD UBA6 CSF2 ADCY5 ATN1 EPHB2 INSR EP300 VEGFA CSF3 UHRF2 RAD21 MMP12 GRIA2 MMP9 ESR2 KLF15 FZD8 GAST MAT1A KCND3 RHOJ SMTNL1 NLGN2 CPT1B SIRT6 RYR1 ZDHHC2 TNFSF11 PPARGC1B MAP4K4 BHLHE40 NR4A1 SIX1 RCE1 FMR1 FEV GBX2 DLGAP3 ATG7 HNRNPH1 MED13 IGF1 FOXO1 CAB39L GDNF S100A1 NEUROG1 MYCL GSTO1 ZC3H12A MAPT DDX5 TRPM8 HSP90B1 ALKBH5 PTHLH APP PDK4 KRAS MMP11 SPTBN2 TRIB1 STK11 LDLR STAT1 PPARGC1A SOST CHD8 NUBPL IFNG IL7R PPARG IL3 PLN STOX1 FLVCR1 FYN SNTA1 SYVN1 HSF2 CD38 NEURL1 ATXN2 CYGB PLA2R1 SETD2 LMNB1 SRSF6 NSRP1 ADM2 SUPT16H DTNA PNKD DSCAML1 EGF PIK3CB YAP1 CALR NOTCH1 DIDO1 SOD2 STX3 SIX2 TRMT13 NTRK1 PIWIL1 HES3 ZBED1 CHRM1 PRKAA2 SIRT5 TFAM CRTC3 TUBB1 KLF4 RARB TGFB1 FN1 PDE11A SLC18A2 ENO1 DNMT3A SHANK3 XBP1 NEDD9 FOS TGFBR2 PRR11 ING1 GFAP SNRPE PTEN TRPM2 APAF1 ARG1 IL4 SFMBT1 RPS15 STRA8 ZDHHC8 BCAR1 SFTPC HRAS BEX2 THBS4 KCNAB2 RPS4Y1 HOMER2 OGA TWIST1 SGK1 HSPA9 GCG CD24 IL15 BPIFB1 VCP RAB1B ZNF746 MED30 PGK1 SENP2 VANGL2 PAX5 EIF2B5 MCU BCAR3 NFU1 SLC6A3 BBC3 MYCN IRS2 POLR3G GABBR2 ADORA2A TAFAZZIN MYOD1 RLIM GRN RORC RBPJ SIRT1 BMP7 CIP2A LGI1 SYNCRIP KAT2A TSC1 SV2A DTNBP1 CAV1 NOX4 UFC1 ZBTB7B CASQ2 WDFY2 DMD MYCBP2 FLCN TFE3 AGRN SKIL CALCA GRM2 MECP2 SOD1 HTT CLDN1 AKT3 ATP5IF1 SLC2A3 OGT PPP1R13L RAB7A CDH2

Column: Table_3.XLSX-ANKS1B-UpstreamRegulators-2000-2022_QIAGEN_All_rights_reserved
Caption: Click here for additional data file
Genes (678): PDYN ADCYAP1 ROR2 ZC3H13 INSL5 SMC1B HOXA13 PTF1A ATXN2 GALNT6 SLC2A3 ATP5IF1 ALCAM ZDHHC2 VGLL4 TRIM24 FMR1 NTRK2 GCK SLC6A2 FLVCR1 UBQLN1 CD44 PPARGC1B TP73 CCKBR IPMK PDE5A PTCD1 MSX2 PDPK1 ARHGEF25 FOXO3 CTNND1 EIF2AK3 MYCBP2 GNG7 PML CAMK2A EBF2 SNTA1 HSPBP1 GAST TRPM2 FGF21 HNF1A ITGA9 FGF1 GATA6 RBM20 SIRT5 ALDH2 RAD21L1 LMX1A BAG1 QKI GCG RYR1 PRKN NFE2L2 PPP1R13L NR4A3 GDNF SMYD1 YWHAG CHMP2B DGKE DNMT3A PRNP CSF1 TOP1 S100A1 PRR11 NR3C1 ARHGAP4 MMP9 CPT1B RPS6KA1 PHF6 ATG7 ARG1 KL SUB1 FOXP4 FHIT MAPT SRC UCP1 GRIN1 ZNF746 ADRB2 DLGAP1 KAT2A PNKD TLX3 EGF CLPB TP53 APOC3 NOTCH1 LGI1 CST5 MYC FXN ZNF217 KCND3 MOS MID1 VANGL2 RB1 WNT3A SLC16A1 SAMM50 ATP1A2 SGK1 EPHB2 UBQLN2 APOE AQP1 CHD8 CDKN2B ST6GALNAC1 GRM5 HAX1 UBA1 CENPN PDK4 HOMER2 MYCL OVOL2 TGFA FUS VCP WDFY2 TWIST2 ACLY GRM3 OSM FLT1 EIF6 CHRNA9 NEK2 ZBTB7B BCKDK HOXA9 STAG3 SFN NTF4 CLUH CPEB3 ASCL1 DCX FASN MIEF2 ETV5 RHO IGF1R PTHLH YY1 VEGFB RELN POLR3G MASTL MECP2 SV2A AR MED30 DRAP1 MAFA LIMS1 USP8 CNBP HTT MFN1 CSF3 ATF4 IL4 TFE3 GABRA1 AIFM1 CREBBP DDX5 MTM1 NCKAP1L HSPA9 HEPH EGFR PDX1 SLC30A3 TRAF7 SGPP2 ATG5 NTRK1 CDH2 CCAR2 PACS1 ADORA2A AKAP5 COL6A1 ELAVL3 UCHL1 CDKN1B SMTNL1 PTP4A3 DVL3 HSF2 APP NCAM1 DOT1L SETD2 SYVN1 CIP2A NRCAM BCAR3 PDCL CRTC3 IL2 DTNA PTEN EP300 NEUROD2 SFTPC IL9 APAF1 WBP11 CSDE1 LMO4 TDP2 APOA1 BARX2 IGSF11 MAP2 MYO6 ERBB2 PSEN2 IL7R BLOC1S6 DMD MLIP ARNT ADD2 SAFB2 ELAVL4 TUBB1 ADRB1 IL5 MYOD1 HK2 CTNNB1 RORA AGT SLC2A4 CRK KIF1B FBXO32 EEF2K FOXR1 PLCB1 NFU1 MXD1 ZC3H10 FBXW7 SHANK3 CDH1 SIX2 CDON ATIC CD28 CTTNBP2 THAP11 PTPN23 EBF1 GLDN MAT1A GABBR2 CAV1 SNAI1 POLG PLA2R1 TRMT13 HNRNPA2B1 RPS4Y1 MKNK1 DTNBP1 MAP2K1 MYCN TAFAZZIN CX3CR1 SYNPO CD40 HMOX1 CD38 NRG1 GPX1 NRIP1 PPARA ATP2A2 LDHB SLC12A6 DAG1 PGR SBDS GBX2 MCU OGA UFL1 CA9 ARID1A SIRT6 DEK TOP2B PKD1 ZBED1 NGEF BHLHE40 NPTX1 BMP7 KDM4B RAC2 PREX1 PRKAG3 PDE11A GRIN3A ITGA3 INSR PRKAA1 APLP2 SCN1A OPRM1 MAP2K7 DNMT3B ESR2 FOXO1 PHF21A CCND1 STX3 CNTF GNA15 KDM8 FMN2 NOCT ANGPT2 SKIC2 FGFR2 RORC CD300LF MME BPIFB1 NPC1 CKAP5 H2AX RHOJ NAMPT IL15 SP1 CD24 SLC16A2 HOXC6 A2M TSC1 LIPA SYNCRIP SALL4 RASSF1 ICMT GRM2 LIPE PAX5 CKAP2L PIWIL1 RICTOR KAT5 PLN NSRP1 EHHADH NPPC NUBPL H1-6 HRAS TLE3 STK11 MMP12 MTOR YWHAZ PRKCG THBS4 TGIF2 APPL1 TAF7L DSCAM PIK3CB GRIA1 HIF1A EN2 SREBF1 ERG RTN4 SEPTIN5 NSD3 PTBP3 MAP4K4 CLDN1 TCF7L2 PUM3 DYSF BAIAP2 CDK5RAP3 NFYB JUP MMP11 ESR1 FBXO2 FABP1 NLGN3 DENR YARS2 IKBKE GALNS MRTFA CTNNBIP1 CHRM1 PPP3CA TEAD1 CYGB PPARG PTP4A2 NOX4 CACNB4 KCNIP1 VEGFA ADCY5 NFE2L1 PSEN1 MARCKSL1 GRIN2B XBP1 LASP1 ADM2 GNA12 ERN1 CXCR4 ANLN FAS FAAH RPS15 PSME3 EPO FZD8 ZDHHC8 IKBKB LARP1 VPS26A TSC2 PAK4 HSF1 GNG13 CALCA HES3 BLOC1S5 ZFP36L2 KCNAB2 SDCBP FN1 MZF1 RRP1B DOHH CAPN2 DSCAML1 FOS TRIB1 AK1 CASQ2 TCF20 APLNR FLCN ZNF76 PAX3 DLX1 SOST EGR2 CDH3 CYP1A1 TUT1 RCE1 AKAP11 LIMS2 HNF4A FEV AKT3 POU4F1 RET CAB39L FANCC OGT PTP4A1 ENO1 BDNF UFC1 IL3 MYOC GRN FZD4 AGRN POU3F1 FKBP1B MYL2 SIGLEC8 DPP10 SLC6A3 LHX5 GRM1 BBC3 NEDD9 NLGN2 ASXL1 UQCC3 ACO1 SENP2 BRD2 AKT1 PCYT1A ONECUT1 RLIM PIAS1 NR4A1 ESRP1 EPAS1 CDCA7L HNRNPH1 SEMA5A RAB1B GADD45GIP1 GSR LAMTOR1 PNPLA2 ADAM10 SPP1 RAB3B NFASC NRXN1 CTSD NRP2 KDM5A ATP2A1 GFAP SIRT1 TFAM TRAP1 NGFR RGS20 BEX2 LMNB1 SOX10 PPARGC1A TOP1MT TNFSF10 PLD2 NEUROD1 EHD1 THBS2 KCNQ2 DLG3 DSP SLC18A2 MAP3K12 KRAS CYP46A1 PLCG1 PLG RAB7A UBA5 IREB2 STRA8 FITM2 REST SNCA IFNG ATN1 IL17A LIN28B PALMD LONP1 CLPP SNRPE NRF1 PRKAR1A TFEB FRK ACHE DIDO1 DKK1 MED13 EIF2B5 MYZAP BCAR1 YAP1 ALKBH5 UHRF2 SOX2 SHBG TRPM8 MLXIPL GH1 HSP90B1 SAG SETDB1 PKM SLC27A2 KLF15 PTH IFRD1 HDAC4 RANBP9 SFMBT1 TGFB1 ESRRG DDX3X ING1 SIX1 KDM5B C9orf72 DLGAP3 SLITRK5 SURF1 SOD1 MAPK8IP1 ERBB4 STOX1 KIF3B SPG7 NGF RCAN1 ZNF536 PRKAA2 RCOR2 DGCR8 BACH1 IGF1 PGK1 CREB1 OMA1 EDN1 APLN CALR CLASP2 NEURL1 AXIN1 PIP5K1A MMP14 IL4R ROR1 SPTBN2 LRRK2 MYO1B PGRMC2 GRIA2 ELP1 CHEK2 ASXL2 PTN PITX2 FGFR1 FICD TAS1R3 DPYSL2 MEF2C SRSF6 PRMT8 VHL HSPA5 EIF2AK4 UBA6 NR6A1 NTRK3 LRP1 TSHZ3 KLF3 E2F1

Column: Table_3.XLSX-BTBR_-UpstreamRegulators-2000-2022_QIAGEN_All_rights_reserved
Caption: Click here for additional data file
Genes (679): GRIN2B POU3F1 CD24 PIWIL1 SQSTM1 TUT1 NEDD9 ASCL1 NGEF PLA2R1 UBQLN1 PSEN2 EPO HSF1 PPP1R13L GCK SNCA RICTOR EPHB2 KDM5A YAP1 TRPM2 SREBF1 GADD45GIP1 ADM2 MEF2C RCAN1 AQP1 TFAP2A CIP2A BCKDK GABRA1 MAPK1 RCE1 ATIC CNTF CHD8 IL3 PTF1A SMYD1 BACH1 AR CHRM1 GNA15 VPS26A ARID1A AXIN1 TRPM8 MAPT KRAS CTNNBIP1 PPARGC1B SGK1 SIX1 TSC1 PRKCG COL6A1 RHOJ FXN MAP2 ZC3H13 ELP1 PIP5K1A ZNF746 SFTPC RBM20 PAX5 HOXA13 IKBKE PPARA PRKN PPP3CA PDE11A HTT AGT VCP HOXA9 LRRK2 RRP1B PTP4A2 GRM3 FMN2 BAIAP2 GH1 SNAI1 GATA6 PTN FBXO2 SYVN1 SNRPE SLC15A4 ANGPT2 SHANK3 DLG3 TP53 TFAM KAT2A ADRB2 MAP2K1 UCHL1 SYNPO PTBP3 RGS20 HIF1A OGA SGPP2 CAV1 DDX5 DSCAM NLRP3 CAB39L DDX3X GNG13 ALCAM XBP1 KLF15 CRK ZNF217 MARCKSL1 ETV5 H1-6 SLC18A2 APLN AIFM1 EBF2 GRM2 MYCL DVL3 CLDN1 RPS4Y1 VHL ADD2 PDK1 CENPN RHO LGI1 AKAP5 MCU MKNK1 SLC6A2 EPAS1 CCKBR PUM3 NR4A1 MTOR SKIC2 SLC27A2 UQCC3 CYP1A1 MFN1 ALKBH5 HNF4A TAS1R3 CDH1 MYCN NRG1 MED30 PCYT1A ESRRG ZNF536 MLIP PDE5A PRMT8 GSR AKT1 KIF1B GRIN3A APOE TOP1 TFEB FANCC APOA1 ELAVL4 BHLHE40 LIPE DLGAP3 DMD ROR1 NAMPT RB1 C9orf72 RPS15 DPYSL2 RAB7A APLNR PLCG1 GRM1 CDCA7L SIGLEC8 INHBA PLG CYP46A1 CDK5RAP3 CAPN2 SBDS MNT LMNB1 NFU1 DSP IREB2 ZNF76 ESR1 PLAUR NEURL1 NLGN3 SIRT5 AK1 SV2A PACS1 GALNS SP1 CD44 SFN NOTCH1 LIMS1 FOXR1 KCNIP1 MAP3K12 BAG1 RELN KDM8 LIPA UBA5 BDNF MZF1 EGF PDX1 SOX10 FGF21 BMP7 TCF7L2 CCND1 CYGB OMA1 PSEN1 HSF2 GNG7 INSL5 FOXP4 POLG CDKN1B FEV AKAP11 SLC2A4 ACLY TSC2 KCND3 CNBP NPC1 KAT5 FZD8 KLF3 SEPTIN5 ATF4 CD40 ARG1 GFAP ROR2 CD38 IL2 EIF6 HES3 HSPA9 FITM2 APP PIAS1 CTNND1 PRR11 THAP11 IGSF11 IGF1R MSX2 MLXIPL SOST MYOD1 WDFY2 H2AX SLC6A3 CREB1 SUB1 MYO6 HDAC4 NRIP1 MACROH2A1 SIRT3 NGFR PRKAG3 UHRF2 ARHGEF25 NFYB OVOL2 FLVCR1 EIF2AK3 ACHE DTNBP1 HEPH VGLL4 CD28 ZC3H10 DLGAP1 NOCT NRXN1 BPIFB1 BLOC1S5 IL5 CST5 IL22 IL4 PNPLA2 CHEK2 DNMT3A CDH3 CLASP2 ADCY5 NEUROD1 MIEF2 DOT1L OPRM1 ITGA9 JUP EBF1 NRP2 LGALS3 NSD3 LRP1 HOMER2 PTP4A1 IGF1 LARP1 ITGA3 TSHZ3 PTHLH HOXC6 SIRT6 E2F1 IL15 ENO1 RAB3B NGF FLCN DEK EHHADH LIMS2 WWTR1 BARX2 MYOC TOP1MT MECP2 BLOC1S6 PRKAR1A LONP1 NUBPL DIDO1 FUS GALNT6 TCF20 MYZAP MED13 CPT1B ERBB4 DLX1 SDCBP FKBP1B STRA8 ALDH2 SIRT1 UBQLN2 SAFB2 ARHGAP4 ICMT SLC16A2 ADORA2A CDKN2B CTTNBP2 ERG PPARGC1A PLCB1 GDNF EEF2K RBPJ KCNQ2 LMX1A ANLN GRIN1 LHX5 APAF1 REST MYC RAB1B ZBTB7B NEUROD2 PAX3 FN1 PTCD1 CASQ2 SLC12A6 LAMTOR1 CD300LF MMP11 GABBR2 MTA1 VEGFB RTN4 BRD2 ST6GALNAC1 APOC3 WBP11 ZFP36L2 PKD1 CSDE1 TOP2B PAK4 NQO1 MYL2 NRCAM NSRP1 YWHAZ PGRMC2 PTEN ING1 BEX2 SURF1 EP300 STOX1 HOXA10 YWHAG CDH2 FMR1 HAX1 THBS4 EGFR ONECUT1 STK11 ADAM17 TEAD1 FLT1 PRKAA2 POU4F1 SEMA5A RARA RCOR2 EDN1 HNRNPH1 FBXO32 DPP10 ADAM10 DYSF FAAH QKI ARNT ZDHHC2 UFL1 PDYN MMP12 OGT OSM PDK4 FAS PHF21A TUBB1 GNA12 TAFAZZIN ATP5IF1 GRM5 MYO1B ADRB1 UCP1 CALR APLP2 MAP2K7 PKM NRF1 PML DOHH LMO4 IL4R NEK2 FOS CKAP2L SAMM50 CLPP SENP2 RPS6KA1 CACNB4 NTRK3 IL9 ELAVL3 PDCL ESRP1 ESR2 PPARG NTRK1 AGRN CPEB3 ITGB1 TWIST2 NR6A1 LASP1 MYCBP2 POLR3G TLE3 SRC PTH ATP1A2 S100A1 FBXW7 PGK1 HNRNPA2B1 ZDHHC8 FICD SRSF6 DTNA RAD21L1 CAMK2A PGR CSF3 CTSD THBS2 NOX4 HK2 NCAM1 CHMP2B KIF3B GLDN ADCYAP1 ACO1 BCAR1 NR3C1 RANBP9 TGFB1 UBA6 EGR2 FASN PTP4A3 LDHB SALL4 FABP1 SOD1 MAPK8IP1 A2M DRAP1 EHD1 MAPK14 GCG HMOX1 DAG1 GRIA1 TFE3 MMP14 RLIM CKAP5 SRF NPPC HRAS BCAR3 CA9 SNTA1 CX3CR1 PRKAA1 CRTC3 YARS2 TLX3 CDON NCKAP1L CALCA PTPN23 IFNG AHR NLGN2 CLPB SPP1 WNT3A SETDB1 PLN VEGFA NFASC PITX2 CCAR2 SCN1A CHRNA9 VANGL2 TDP2 NTF4 PNKD GRIA2 DNMT3B UFC1 DGKE HSPBP1 SLC2A3 SMC1B ATG7 SOX11 SYNCRIP MMP9 ATN1 STX3 SAG NTRK2 BBC3 MOS MME TGIF2 DENR HSPA5 EN2 RAC2 SFMBT1 PLD2 NFE2L2 STAG3 RET PSME3 USP8 FRK DGCR8 NFE2L1 TP73 APPL1 KDM4B IL7R ATG5 HSP90B1 ZBED1 ERBB2 PRNP DCX INSR TRMT13 SLITRK5 KCNAB2 SMARCA5 RPTOR SMTNL1 FZD4 SPG7 YY1 SLC16A1 SPTBN2 IFRD1 GAST GBX2 RYR1 DSCAML1 MAP4K4 SETD2 ATP2A1 MTM1 GHRL TRAP1 GPX1 TRAF7 AKT3 ATXN2 SIX2 LIN28B EIF2B5 CTNNB1 PREX1 MAPK9 TRIB1 PIK3CB MRTFA SHBG MASTL IPMK FHIT EIF2AK4 CLUH UBA1 SLC30A3 NPTX1 ATP2A2 RASSF1 MXD1 MAT1A RORC PALMD MID1
